Source: Rummagene, which extracts columns of genes from supplementary tables. Genes are given as human symbols even where the study used another organism, and not in the table's order.

Genes (281): SFXN1, COX6B1, SLC25A22, TSTD1, TECR, RANBP1, SRP68, TAGLN2, EIF1, GBE1, COX5B, FABP5, EIF3J, ATP11C, PSMD1, LRPAP1, ARF4, SLC25A5, ATOX1, RBP1, SACM1L, CYP3A7, NOP58, RDH16, PTPN11, NAA50, H1-0, HSD17B12, KMO, MRPL12, NUBP2, MACROH2A1, COPS7A, TIAL1, RPL6, MLEC, NT5C, RPL7A, FAAH, REEP6, RPL7, TMT1B, ATP5MF, VPS35, NSDHL, HSD17B13, EEF1D, MAN2A1, PDCD10, GYS2, PSMB2, GATD1, RPS23, COTL1, PCTP, UFM1, SLC25A3, CYP4A11, SCARB2, SEC61B, PDLIM1, ARL3, MAP1LC3B, PSMA1, BTF3L4, SLC27A2, MAPRE1, VIM, CISD3, CSTB, RPL10, VAPA, MTCH2, PSMD3, TLN1, NUDT21, GNAS, UGT1A6, EBP, FMO5, ABCG2, RPL24, CRKL, BAIAP2L1, H1-4, LRPPRC, COPB1, ARFGAP2, ALDH3A2, SERPINA1, COPS8, MARCKS, HSD17B2, AADAC, IARS2, HSPB8, HNRNPDL, RPL27A, BCAP31, SPTBN2, DHX9, LSM4, RPL4, CAPNS1, TMEM205, APOA2, CYP27A1, ARF5, UGT1A1, CLTC, CYP2E1, RPL18, SNX3, ABCD3, COPG1, SRSF3, PRXL2A, DHFR, UGT2B7, MCEE, HPX, RPL17, ITIH4, ACTN1, CAND1, MRPS22, DNAJA3, RARS1, CYB5R3, SLCO1B3, CHP1, SRSF2, CYP4F12, SORBS2, CPT1A, ABCB11, LSM2, SEC11A, H3-3A, COPB2, ATP6V1F, CYP2F1, RPL19, PEX14, DUSP3, CASP3, CYP3A5, TMSB4X, RAD23A, CLUH, IQGAP2, RPS21, UGT2A3, ETFRF1, PEX19, KIF5B, ACSS2, MYDGF, MESD, CHMP4B, CYP1A2, UGT3A2, NDUFV2, FMO1, HSD3B1, FLNB, CYP7B1, GSTA4, RPL13A, ITSN1, CNN3, SNRNP70, SF3B1, MT-ATP8, NFU1, AGL, RPL14, LETM1, TTR, HP, ANXA5, APOA4, RIDA, ARHGDIB, MRPS31, NDUFS5, POR, PFDN6, EIF3C, RPS26, CDC42BPB, EIF3G, EFHD2, RPL15, SLC25A20, ATP1B1, DDT, ABCB7, RAB10, UGT2B17, RPL29, TBCA, DYNC1H1, SNRPA, PSAP, TMT1A, SEC22B, RPL3, CYP2C8, ABI1, TOMM70, RPL35, SLC16A1, RPL8, NACA, LGALS3, GLO1, ATP5MK, KYNU, RBX1, SDHD, LARS1, SERPINH1, RPS9, USO1, UGT2B28, KPNB1, HNRNPR, SPAG9, ADI1, NAT8, UGT2B10, RETSAT, EIF3L, COPA, NPEPPS, G3BP1, CPPED1, SELENOF, PCMT1, RALY, SORBS1, FTH1, CYP8B1, CHMP2A, AP1B1, CHCHD3, PLIN3, NSFL1C, RPL34, GLS2, CRIP2, ARF6, EPHX1, CROT, ACTN4, UBQLN1, ATL3, NAGS, TTC36, PPIF, FAM120A, VARS1, CYP4V2, SET, EGFR, EPRS1, SLC25A1, MRPS28, ATP1A1, RPL13, SLC27A5, CACYBP, HNRNPM, AP2A2, HACD3, LMAN1, CLU, ASGR1, RPL28, RPL18A
Column: mmc7.xlsx-Extra_nodes_report-Target_node_name
Caption: Multimedia component 7

Genes (283): COPG1, ABCB11, RPL10, UGT1A1, LSM2, ATP11C, HSD17B12, SNRPA, PDLIM1, SERPINA1, RAD23A, ATP1B1, CYP2C8, FAAH, HNRNPM, POR, GNAS, LETM1, GATD1, PSAP, CPT1A, HNRNPR, CHMP4B, UGT3A2, CYP3A7, RBP1, SLC25A3, CPPED1, RPL27A, NSDHL, ATP6V1F, SLCO1B3, BCAP31, EIF3J, ARF4, RPL7A, SET, LRPAP1, AADAC, TTC36, GLS2, H1-4, EIF1, RPL7, CYP3A5, DHX9, GSTA4, MCEE, H1-0, TAGLN2, TMT1B, SEC22B, RPL14, ASGR1, FLNB, HP, SORBS2, SLC25A5, VPS35, RBX1, SLC25A1, PSMD3, UGT2B28, HSD17B13, CSTB, RPL28, MRPS22, SLC25A22, CLUH, NAA50, SDHD, RARS1, DDT, MRPS31, TLN1, DUSP3, AP1B1, PSMA1, MT-ATP8, DNAJA3, CAPNS1, EPRS1, MAP1LC3B, EPHX1, MAN2A1, MTARC1, SLC16A1, CYP27A1, CDC42BPB, RALY, UFM1, EEF1D, RPL13, GBE1, MTCH2, MAPRE1, NOP58, ETFRF1, PSMB2, TMT1A, DHFR, ANXA5, PSMD1, LSM4, RPL15, ABCB7, SCARB2, SEC11A, SPTBN2, HNRNPDL, ACSS2, EBP, SORBS1, MRPS28, RPS23, CYP2F1, RANBP1, SLC25A20, CYP8B1, IQGAP2, SERPINH1, COX5B, RPL4, RPL35, LMAN1, MESD, VAPA, MTARC2, RPS9, RPL3, RPL18A, FMO5, CYB5R3, AP2A2, CYP4F12, PPIB, ARL3, COX6B1, NPEPPS, KYNU, UGT2B10, CLTC, RAB10, ABI1, SRSF2, NSFL1C, ARF5, PEX19, RPL19, DYNC1H1, KIF5B, CLU, COPB2, SPAG9, BAIAP2L1, SNRNP70, SEC61B, CYP4V2, LRPPRC, TOMM70, RPL18, BTF3L4, NFU1, TECR, GLO1, RDH16, ARFGAP2, NAGS, RETSAT, EIF3L, ABCD3, RPL17, VIM, CISD3, AGL, CACYBP, PFDN6, COPB1, SNX3, EFHD2, ATL3, CNN3, UGT2B7, RPL13A, CYP7B1, ALDH3A2, SELENOF, RPL29, EIF3G, APOA2, CAND1, PRXL2A, FTH1, SF3B1, APOA4, TTR, TMSB4X, HACD3, LARS1, CYP1A2, ABCG2, H3-3A, PTPN11, NUBP2, UGT2A3, COPS8, ATOX1, NDUFS5, LGALS3, SACM1L, PCTP, COTL1, EIF3C, NDUFV2, CRIP2, MLEC, UBQLN1, RPL8, NACA, ARF6, RIDA, PLIN3, PPIF, TSTD1, MARCKS, NT5C, SLC27A2, UGT2B17, CYP4A11, CHP1, RPL24, ITSN1, TIAL1, G3BP1, SFXN1, PDCD10, TBCA, CHMP2A, MRPL12, ADI1, KMO, SLC27A5, ITIH4, COPA, TMEM205, HPX, CHCHD3, COPS7A, GYS2, SRSF3, CASP3, SRP68, REEP6, HSD17B2, RPL34, PEX14, UGT1A6, FAM120A, IARS2, RPL6, HSD3B1, ARHGDIB, CRKL, ATP5MK, VARS1, NUDT21, ATP5MF, ACTN4, MYDGF, FABP5, ACTN1, FMO1, MACROH2A1, NAT8, RPS26, EGFR, CYP2E1, USO1, PCMT1, KPNB1, ATP1A1, RPS21, HSPB8
Column: mmc8.xlsx-Sheet_1-Gene_name
Caption: Multimedia component 8

Paper: PMC6407369
